Paper: PMC9440884
Source: Rummagene, which extracts columns of genes from supplementary tables. Genes are given as human symbols even where the study used another organism, and not in the table's order.

Column: 18_2022_4530_MOESM6_ESM.xlsx-8505c_1uM_DEL_Top50DEG-Gene_names
Caption: Additional file 7. Table 2.xlsx. List of differentially expressed genes. Complete list of differentially-expressed genes used in Additional file 7 D–G. Genes were filtered by p adjusted value <0.01 and shrunken log Fold Change >1.5 or <-1.5, except for genes regulated by DEL-22379 at 1 µM, where a less restrictive criterion was used. Names of genes in blue and red were, respectively, found under and overexpressed (XLSX 534 KB)
Genes (49): EXT1, CYP24A1, ANKRD50, SERPINB2, PAX8, MMP3, SH2B3, TMEM40, SOX9, FDFT1, STC2, SWAP70, IL1B, CRISPLD1, PHLDA1, PTX3, ATG16L2, ANKRD2, MSMO1, ZFP36L1, TYRP1, COL17A1, LRATD2, DNAJC15, SLC29A2, SULF1, EPB41L4B, MISP, PTGS2, IL24, IDI1, SERPINE1, SYNJ2, HMGCS1, NCKAP1L, BMP4, HOMER3, PKIA, GSTO1, COL3A1, DRAP1, TNFRSF6B, CGA, TMEM171, MMP1, ALDH1A3, SLC4A7, OLR1, CCDC9B

Column: 18_2022_4530_MOESM6_ESM.xlsx-8505c_10uM_DEL_DEG-Gene_names
Genes (396): CXADR, SLC22A23, OLR1, MAMDC2, ERBB3, KCNK6, SGK2, SEMA6D, FGD4, OAS1, NDRG1, CLDN3, MPP4, HHIP, KCNK3, TCAP, MAGED4, ITGB8, RAP1GAP, INSC, IL33R, KCNK15, ANO2, KREMEN2, AIF1L, SYT3, MAN1A1, TMEM184A, AGAP2, C1QTNF5, ACTC1, SCN3B, CDC42EP3, ZNF625, MTHFR, POU2F2, DCLK1, MEIS3, DBP, NR5A2, GRPR, SESN3, ABCC3, ABI3, SPINT1, BAIAP3, DOCK4, CRYBG1, FGF1, FRMD6, CCN2, TTC9, CLIC2, COLGALT2, TNS1, GPR173, SEC31B, ALDH6A1, PLXDC2, TECTA, DLX4, EPOR, ODAD3, FGB, PTGS1, C11orf91, DENND2D, DNAAF19, IFNLR1, AVPI1, ICAM5, DIPK1B, DLK2, HS3ST1, PPL, YBX2, TRHDE, PCED1B, ANG, PCSK4, SLC12A8, PPFIA2, ZBED2, PTPRZ1, RIMS1, SYT7, OTUD7A, ADGRG1, NFATC2, SULF1, ELOVL7, MAP1LC3B2, ROBO4, PIK3CG, RGMB, LRFN5, UBE2QL1, SLC67A1, KCNJ12, GAL3ST4, ENTREP1, SLC29A2, LLGL2, ADSS1, SMIM45, HID1, MUC1, PRSS35, KCNMB4, MYO10, LIPG, MYCL, NR4A1, MAN1C1, HRK, ARPC4-TTLL3, HMGCS1, C3orf18, DNAH11, FCRLB, MT1E, CYP24A1, AOX1, PALMD, MISP3, LPAR5, SERPINB2, COL4A4, AKR1C3, AKR1C2, KIAA1549L, NEIL1, CD163L1, S1PR2, SMURF2, AKR1C1, ARSI, LITAF, PLA2G6, FAM43B, SLCO4C1, NR4A2, TNK1, EGR3, MYOCD, NXPH3, ABCA1, PDK4, SLC17A5, IGDCC4, TM7SF2, EPHB3, GBX2, MMP11, TMEM200A, LRP2BP, CAMSAP3, TMEM45A, TMEM156, CCDC88B, CDK18, RNASE4, CERS4, MATN2, GBP3, YPEL4, AZU1, ZNF470, PDE4C, PMP22, MAPK4, GSDMC, EFNA1, ORAI3, FOSL1, BHLHE40, NATD1, CEL, ADGRB3, KLHL24, ESM1, DTX4, CDC42BPG, F2RL2, CLIC5, ABCG4, HTR7, GLIPR1, OLFML2A, KANK3, CLDN9, NEU1, IL18R1, CRABP2, GPR4, BMP4, ADAMTS6, SLC6A8, ADAMTSL1, GPR146, CACFD1, IFI30, GDF15, SPATA25, SNAP91, PBXIP1, NCKAP1L, KCNAB2, GSDMB, CFAP45, PRPH, HSF4, FGFR4, PTPRH, PTX3, KRTCAP3, SHISA2, RETREG1, HSD17B2, FGD2, GRB14, WIPI1, MYLK3, CHD5, PIK3IP1, ST14, PPARGC1A, TM4SF18, SDR16C5, STYK1, AQP3, PPARA, TMEM59L, CXCL1, GRIN3B, SEMA3A, IL1A, C1QTNF1, GLP2R, SEMA3B, DNHD1, TMEM178A, TENT5A, EBF4, ACSS1, CCDC92, TSPAN10, PRUNE2, GAS1, B3GALT4, JAG2, NOXA1, SAMD9, ANKRD50, GABRB3, TMEM91, SPECC1, FBXO32, DENND6B, SH3GL3, TST, PTP4A3, DNAJC15, SPOCD1, TMEM171, ARRB1, PTGES, LONRF2, SLC29A4, PIP5KL1, MAP2, INSIG1, IL12A, SYT17, STEAP4, SMTN, CFAP70, RAB17, KRTAP2-3, HMGA2, RNF152, TMEM154, CA11, ABCC6, RHBDL1, DPF3, ICAM1, CD82, NRP1, SLC30A3, ACTA2, IL13RA2, ADGRG2, GNG7, ELK3, GET1-SH3BGR, CCN5, IL31RA, PKIA, SYNGR3, TLCD2, FGFR3, CHRNE, ACOX2, COL17A1, NR4A3, DNAH1, TSSK6, TMEM240, FGG, ISYNA1, EPHA5, RTN4R, HSD17B14, CUBN, HAPLN1, ADAMTS1, CGA, KATNAL2, NRIP1, SERPINE1, CRYAB, PLCXD2, RIMS2, CASKIN1, QPRT, LMNTD2, YPEL1, UAP1, TMEM38A, TNNC1, UCN2, BHLHE41, RGS4, SAXO4, CLDN23, G0S2, CCDC136, TMEM40, NLRP3, LRRC4C, CYP46A1, GBP1, NCAM1, SLCO2A1, TLR6, SALL2, AQP5, VSIR, PCSK9, ALDOC, NOTCH3, LHX1, COL7A1, F12, PLOD2, FMN1, C11orf96, JUP, GLS2, UNC5CL, SHC3, CSMD3, EPHA10, MSMO1, MAP7, SYNC, MAPK15, SLC2A3, KIAA0319, TRIM73, MYLK, IMPA2, ALDH3B1, TRIM29, HR, CYP1A1, IL1B, PTGER4, FOXD1, TNFRSF1B, IDI1, TP53INP1, XDH, C22orf23, EPGN, MROH8, PTGS2, MYO15B, ANKRD2, FGF5, SRGAP3, ANKRD24, CTAGE8, PLLP, RBM47

Column: 18_2022_4530_MOESM6_ESM.xlsx-CAL62_10uM_DEL_DEG-Gene_names
Genes (1138): SLC22A23, SEC31B, WAS, MSX1, BCL9L, DLX3, FBXO32, DHRS3, PLA2G6, DEPDC1B, GAB3, FAM117A, ELL2, DUSP1, TCAP, FILIP1L, NCAN, SLITRK3, E2F2, CDKN1A, PTAFR, FN1, KLHL13, BAG4, JUNB, ATG2A, COL11A2, CATSPERG, PRSS12, TUBB3, FAM171B, GPR35, SNAI2, MSMO1, NIPSNAP3A, P3H2, PRR16, RP1, NTM, SERPINE2, VWA3A, CEP126, HCLS1, SORL1, SEMA3F, PLEKHA7, DNHD1, NALCN, IKZF3, RTL5, CNTF, PLSCR4, IL11, RSPO2, MEFV, ZFHX4, NPPC, SLC1A3, IL31RA, NEB, GBP3, NUAK2, ST6GALNAC3, UNC13D, GPC3, PLIN4, HBEGF, ISL1, ZBTB46, KRT15, KCNJ8, ROBO2, ESPNL, CXADR, PRSS3, HCN2, PCDHAC2, SNAI1, TXK, PCLO, EGR4, SLC35E4, ISG20, ABLIM1, TMEM255B, SLC7A11, MISP3, ADGRF1, XKR7, RND1, SRD5A3, CSRNP3, TIAM2, SRI, PCDHB5, ZNF385A, GATA3, ODAD3, SLC7A5, DOC2A, LMNB1, FBXO27, IL17RE, VCX3B, DCLK1, HIPK4, RAP1GAP, CAMK4, MMP19, KATNAL2, SLFN12L, SYTL4, WDR45, SGK2, DIO2, TRIQK, GRB14, AXIN2, PIGB, SERINC2, CCDC88B, EPHA4, SLC9A9, ERBB3, SESN3, CXCL3, SLC44A3, ZNF703, CYP4F11, MANEA, EPPK1, ATF3, COL12A1, FARSB, ARHGEF4, NAV3, MAP2K3, MYL4, FOXD4L4, CMBL, PIP5KL1, THBS1, GPM6A, MARK1, AK9, PCDHB2, FNDC11, GCM1, GDF15, MR1, NUMBL, LRRIQ3, ITPKC, SOX9, CFAP58, C1R, BNC2, PCDH18, CALB1, ZFPM2, BICC1, GAS2, BATF3, NCKAP5L, C1QTNF2, TMEM191B, PRIM1, PCDHA5, FAXDC2, PHACTR2, PRKG1, SEMA3D, DCDC2, EFCAB5, ZNF660, NLGN3, STX1B, FAT4, AQP3, ADORA1, ANKHD1-EIF4EBP3, PLVAP, CASKIN1, TINCR, TIGD3, BMF, ST14, LIF, RHBDL1, TRIM73, CXCR4, HID1, PROM2, LAMA4, SLC5A5, TLR3, ACTN2, STAC3, SYNC, PDE4C, SPATA2L, LRRC8D, H3C8, ITGB8, PCDHGA1, COL2A1, ARSJ, IDI1, BTN3A2, ALOXE3, EDNRA, CCL28, TRIM34, IFI44, ANXA1, FOXJ1, FTCDNL1, PCDHGA6, NREP, DNAH8, CFAP53, PGCKA1, HOGA1, PLEK, TMCC2, CPED1, C17orf113, MEX3B, PLIN5, YTHDC2, PCDHB14, TRNP1, RASL11A, GCNT2, TMPRSS9, KLC3, CFAP91, BCHE, JPH2, ENO2, SLC2A5, TNXB, MNS1, SEMA3E, CFAP300, ADGRL2, PCDH20, LRTM3, FOS, LAMC3, GALNTL6, SCN2A, ALCAM, PKIA, SELPLG, KRTAP2-3, TBC1D3D, PARM1, HMGCS1, RELB, PYGM, PLK3, KIT, MYO1D, TRIM72, SPSB1, PDE5A, MCM6, SPACDR, GRK3, MYCL, GPX8, EGR2, CYP1A1, TINAGL1, GCH1, COL4A5, PHLDA2, HERC6, PTPRJ, MINDY4, IER5, EGR1, BHLHE40, SLC5A3, PRSS22, FSCN3, TMEM144, WNT5B, INSYN2B, GPR83, CD34, PFKFB3, MMP25, PCDHGA4, CELF6, SEMA3C, TMEM88, ATP1A3, HVCN1, CREBRF, FRG2, TMC6, IER3, LRRC39, BCL6, LBH, ZC3H12A, NXF1, KIF15, CCDC62, PCDHB11, GNA15, CD9, KIAA0408, ZFP36, LGI4, CXCL8, LIPA, GLIS2, NEFM, SCN3A, CILP2, C2, SMAD1, CPT1C, SDCBP2, KLHL21, ZDHHC11B, HSD17B8, CCDC80, SIRT1, ADAP2, DOCK2, ANKRD1, CLDN6, FITM1, CBARP, HSPA6, POGLUT3, PTPRH, TNF, CCDC13, RAB11FIP4, SLC22A14, TMCC3, TG, TMEM74, LEPR, PBX1, LSMEM1, VASN, ARL14, MAFA, PCDHGB1, SEMA7A, EFCAB7, HOXA9, TECTA, SEMA3B, ALG14, NOTCH3, SPIN4, CLDN11, CEP15, MANSC1, MYRFL, PHETA1, ENHO, RNF19B, SERTAD4, MICALL2, PCDHB16, GPBAR1, C1QTNF6, NWD1, COL25A1, THNSL1, BACH2, SLC5A10, NR4A2, IRAK3, PLCXD2, LPAR6, GNMT, FAM162A, KANK3, CAMSAP3, LSM2, C1orf116, CFB, HES7, HMGCR, HAPLN3, PTHLH, ULBP2, TRPM2, GOLGA8N, KRT4, GSX2, COCH, DDR2, LRRC56, KIF5A, STPG3, FNDC7, C9orf152, UCN2, L1CAM, TIFA, ZG16B, DLL1, FCGBP, SERPINB5, RDM1, LRAT, H2BC11, C4B, VEPH1, KIF20A, TM4SF19, BEX4, SLC19A1, C17orf75, GIPR, INSIG1, NUP62CL, ZCCHC24, ADAMTS15, ICAM1, ITGA2B, SOCS1, HDAC5, ARSG, ZNF704, PTPRB, LAG3, FAM229B, SEMA3A, SQSTM1, CELF5, SRCIN1, ZNF34, CITED1, PGAP4, CSMD3, KBTBD6, SBSN, SLIT2, KLF6, IRAK1BP1, SORD, MMP10, PLA2R1, GDF9, IER5L, SNX10, ISYNA1, CCDC136, ST6GALNAC2, GPR162, ZBED3, HSPA1B, MEGF11, PLAC1, RLF, SSC5D, DPY19L2, PGBD5, CLDN9, RESF1, CFAP263, SAMD9L, JPH1, SETMAR, BMP2, CRADD, TMEM200A, KCNQ3, DNAAF3, NR4A1, ERMAP, NFKB2, ADAMTS17, IL12RB2, ACVR1C, MTSS1, MUC20, TF, RASD1, LOX, EPHA6, FOXP2, SAT1, ADPRHL1, ICAM4, RBM43, PRDM1, PNMA3, SECTM1, FAM131B, TAGLN3, CPNE9, RNF144B, COL6A1, FDXACB1, FBXO4, NAPEPLD, GPR4, SPC24, CNTN1, FOXD2, MVD, SEMA4A, ESM1, RGS16, IL6R, KCNC3, CDC42BPG, SMAD9, C16orf96, CERS4, SDK1, PPFIA2, SLC26A4, PCDHB10, ADGRF3, DRP2, MYLK, GSDMB, SLC9B1, OPRL1, SH2B2, ERRFI1, MYO7A, ARL4C, UPK2, DPH6, DUSP5, STX3, PSG8, FOSB, IKZF2, PECAM1, DTD2, CHST15, MEIS3, NRG1, SHBG, CDKN2C, LTA, CAV1, PCDHA4, GALR2, GABRR2, NEIL3, NMU, GPC1, IL17RB, RGS2, LY75-CD302, MMP15, CCDC121, PLGLB2, CBX4, NEK3, GSN, SYT7, E2F8, SAMD9, ADGRB3, IER2, HBA1, GRIK5, JUND, SMIM10L2B, SYPL2, ZACN, EMP1, GRIN3B, CLN6, FBXW10B, PC, MTUS1, PKP1, ITGA11, PAEP, ADAMTSL3, TSPAN1, CCDC198, CATSPERH, PAQR5, PITX2, RAB44, TSPAN15, PTGER3, OLFML2B, SERTAD1, FAM222A, SKP2, LSS, SOX3, CD302, GALNT12, MKNK2, PAQR6, CHST10, UBC, HERPUD1, LRG1, CEL, TERT, OVGP1, NEK6, PCDHGB3, ADM2, STMN3, LASP1NB, NCKAP1L, LRRC23, OAS3, CDK2AP2, CEACAM19, AKAP5, MT-CO3, CEP57L1, DLX2, PARD6B, ACTA2, LOXL1, DISC1, SORBS1, CDIN1, ANK2, ZC4H2, CA2, IZUMO4, SAMD5, BCL2L2-PABPN1, DLX1, LIMCH1, ANKRD31, ZMIZ1, APOBEC3C, NKX3-2, SNX9, AP1M2, AZU1, LRRCC1, IL33R, UAP1L1, ALDH1A3, MT-ND3, SPEF2, PTGES3L-AARSD1, SIGLEC1, MT1F, TUBB2A, RGN, B3GAT2, JAK3, GEM, SLC23A3, ACAA2, PDE7B, MT1X, CNR2, PCDHB12, LAMA2, ITGA7, SCEL, DNAJB1, SC5D, HOXA6, ITPRIP, C2orf66, GJA1, PLEKHF1, POLG2, SOX11, SUSD5, CEMIP, DUSP8, BAIAP3, ERN1, NPM3, SLC40A1, PLXNA3, NOX4, CLU, PPP4R4, ANKEF1, CFAP157, LLGL2, DRICH1, NPIPB7, MAP1LC3B, TNFRSF11B, NEU1, BBS5, WNT9A, ZDHHC23, ASS1, PPARA, PCDHA10, VGF, SPDYA, CRISPLD2, TRIM36, GFPT2, SLC27A2, COL7A1, NPIPB9, NATD1, OSR1, MXD1, ARHGDIB, CPM, CORT, LRRN4, BACE2, RRAD, RAET1E, NIPSNAP3B, ZCCHC12, LRRC15, COL6A2, SPRY1, POLE2, CHST9, CAMK2N1, TRHDE, FA2H, C3orf80, VWA5B2, SH2B3, RBM44, B4GALNT3, IFIT3, BCAT1, TMEM158, TMEM59L, TP53INP1, TAMALIN, ZNF32, CDCA7, SPATA1, KLF5, HPX, DNAH1, TGM2, TGIF2-RAB5IF, CLYBL, HCAR1, HOXD13, DMPK, UPK1A, NPC1, RAB6B, POU2F2, ZNF674, DLL4, GJC2, DAB2, PCDH7, HHIP, ZNF860, ADAT2, SHC3, SLC17A7, CAVIN2, CHRDL1, C1QTNF12, SPTLC3, VCAN, DECR1, TMEM178A, DNPH1, SYT11, SPON1, PER1, GLMN, CNTNAP3, CDKL1, ARL9, HOXA5, NAPSA, NKX3-1, KIAA1549L, IFIT1, EPOR, ICOSLG, ODAD2, DPYD, TNFRSF19, NEXMIF, TENT5B, MYO1A, BCO2, SHISA9, PDK3, FMN2, PABPC4L, CLEC18B, GZMM, ATP13A4, TAP1, SPMIP1, ZNF296, FAM209A, GLT8D2, XK, TBX2, KCNK15, FZD8, LYG1, JAM3, PPP2R5B, CHSY3, CFAP70, CITED2, GPAT3, PNP, ASIC3, LRRIQ1, ARC, TMPPE, TSPAN2, ITGAM, TFEB, DCAF4L1, KIF17, RGPD2, HSD17B7, PRSS23, SLC13A3, SRGAP3, NDRG1, ITGBL1, DTWD2, RPL22L1, SYT17, KCNK3, LYPD3, TNFAIP2, ACHE, RAET1G, MAFB, HAS2, ZBTB8B, HIC1, MYZAP, CADPS2, EGR3, FHDC1, CBLN2, RNF150, COX6B2, CYP2J2, ARID3C, CILP, FIGN, WDR76, MMP1, ARMH4, MOK, HPSE, GOLGA7B, CCDC169, B3GNT5, RHOB, NFKBIA, AMIGO2, LINC02798, MSH4, STC1, MECOM, FERMT1, MMP3, CHRM4, SMCO1, MTHFR, PTCHD4, EFNA2, MYH11, TET1, SLC43A3, PGPEP1, OSBPL1A, EPDR1, PCDHB8, FKBP9, MIDN, GUCA1B, MCF2L, NFE2L3, ESR2, LPL, CXXC4, PDGFD, ADGRD2, TRIB1, COLEC11, GBP1, DUSP4, KCNK9, TENM4, LIFR, IFITM10, KDM6B, PLLP, GPR156, DYNC2H1, RAB33A, CXCL1, IRS2, MARCKS, ATOSA, STPG4, SCIN, SPINT1, TMEM51, CDR2L, CCDC69, SGK1, SLC35G1, SLITRK5, BATF, TBR1, PITPNC1, RASIP1, CRISPLD1, SPI1, SOX5, FPGT, RUNX2, MAFF, CALCRL, CSRNP1, SALL4, BST1, MROH8, FERMT3, CNTNAP3B, DKK1, HPGD, NEUROG2, LIPG, COLQ, RTL8B, S100P, PCDHGA7, NKPD1, TSSK6, BANK1, VWDE, SCUBE2, CHRNA7, NHLRC4, GREB1, MYLIP, NOS1AP, GRAMD2B, P2RY1, SH3TC2, C8orf48, PLBD1, CHD5, GPR146, TPD52L1, SLC16A7, KCNIP3, PCDHGB2, MMP16, ID4, ICE2, ASTN2, NAP1L5, PAQR8, MN1, NHLRC1, REXO5, CCDC144A, PILRA, SLFN5, MTG1, ZMAT1, SPOCK1, CCNP, SLPI, GRM2, ODC1, FAR2, TNS1, CPT1A, NXPH2, GCA, GLRB, GADD45B, AREG, NPIPB6, OLFML3, DDIT3, UNC93B1, MAFG, FRRS1, FGD3, HRH1, STEAP2, PON2, GGT1, CEBPB, BTK, ST8SIA5, ADRB2, SLC43A2, INPP4B, CD4, FKBP7, RBMS3, SDC3, NDNF, S1PR1, NUTM2E, EFEMP1, APOE, HOXA3, EBPL, C1orf162, PYROXD2, TUBB2B, TPPP, EFCAB8, PPP1R15A, TMC8, PMAIP1, SIK1, SCNN1A, IFRD1, KLHL24, TMEM217, KDM7A, WFIKKN2, TMEM109, SCARF1, NANOS1, PCDHA2, C5orf22, STXBP1, COL1A1, COL1A2, FRG2C, OSBP2, FRG2B, H2BC5, PRELP, DACT3, TESK2, ATP8B1, RTEL1, NPC1L1, PSG6, ABCC2, RNF122, KRT7, CORO2B, ASTE1, VCX3A, SESN2, TDRKH, DNAJB2, KLF4, HOXD1, PDE2A, FGF18, IFIH1, MACIR, TRAM1L1, IGSF9, BEND6, S100A14, LTBP2, LRFN5, AIG1, ADRA2B, ZNF214, EPHB3, TENT5C, AVIL, GLUL, PIPOX, INKA2, ABCA1, ID2, CRYBG1, A4GALT, HSPA1A, IFTAP, PLA2G4A, B3GNT7, EFR3B, GALNT5, SMO, EML5, GRM5, EFNA5, TXNIP, AADAT, ALDH5A1, CRACR2A, RAPGEF5, NNMT, TRPV3, EPHX4, ADAM8, RAB27B, NFATC2, MAMLD1, VWCE, CPEB4, ARID3B, RDH16, C11orf96, ELOVL2, EP300, ACP7, SMOX, MDGA2, IGF2, PLCL2, NYAP1, PROCR, TPM1, LRATD1, GAB2, RFPL4A, RADX, CASP1

Column: 18_2022_4530_MOESM6_ESM.xlsx-8505c_U0126_DEG-Gene_names
Genes (543): SPRED1, CD82, LHX1, FOSL1, TGM1, UBA7, SYNC, SLC29A2, PFKFB4, HHIP, NR5A2, TTLL1, NUTM2E, RARG, FHIT, MYEOV, SECTM1, ITGB8, SAMD9L, CFB, SYNGR3, HTR7, SYT17, ULBP1, PDE7B, SMTN, PRRG4, CYP1B1, MMP11, FCMR, NACAD, MMP24, C1RL, MLKL, DOCK4, TP63, FGF1, GLP2R, SHC4, VSTM1, KRT9, PALLD, BHLHE40, FDFT1, CCDC88B, SLC29A4, NIPSNAP3B, SEL1L3, PLEKHA4, CCN5, ABHD4, RBP7, ATL1, SPRED2, LGALS3, PITPNM3, SMIM10L2B, TMEM154, PTPN6, KRT15, NOTCH3, FGFR3, WNT9A, KRT4, SHISA4, COL27A1, FOLR1, C4orf54, LRRC56, PLA2R1, MVD, NHSL1, CLIC5, MYORG, XAGE2, CD274, PAOX, MMP3, QPRT, CYP1A1, PRUNE2, GPC2, MX1, MEGF6, ABCA1, SPRED3, PTPRH, SH3PXD2A, PHLDA1, CCN2, MMP1, GBP2, COL9A2, CD36, LITAF, PCDH9, S1PR3, IMPG2, DBP, MDGA1, TMEM200A, ARHGEF37, CXCL1, SEMA3A, GPR3, MYOCD, IGDCC4, BST2, SLC2A5, KRTAP2-3, ANG, CLIC2, ADAMTS6, PIP5KL1, LUZP2, PKIA, LRTM3, FBXO32, ADRA1D, GPR4, PLD1, C1orf116, HMGCS1, SLC15A3, RCAN2, ALPP, NQO1, SLC12A8, AEN, IL18R1, PTPRZ1, P2RY6, GNG7, BAAT, OPTN, SULF1, FZD4, DEPP1, CDH11, FGFBP1, ANOS1, PALMD, SESN3, DUSP4, FMN1, TRIM16, APLN, INSIG1, EPS8L2, ASAP3, BNC2, CXXC4, RIPK4, ZBED2, ANKRD2, GSN, YPEL4, CGNL1, ACOX2, CLDN9, AJUBA, PSMB9, SLCO2B1, NRROS, PLXDC2, BMF, CDK18, TP53INP1, FLT1, ADGRB3, ATP2B4, KCNK15, SEMA3B, B3GALT4, RGCC, ITGA2, TMEM171, SLC5A10, CITED4, IL33R, NTM, HSPG2, FGF5, SLCO2A1, CRYAB, DENND6B, MCOLN2, CDH18, IDI1, VIPR1, ACTC1, MISP, RAB3D, VSIR, IL32, ORAI3, DHX58, HPGD, LMO3, CDH3, OLFML2B, CPA4, KCNJ15, NTNG1, CA8, AKR1C3, FOXD1, DAAM2, LHX4, TSPAN10, CLDN1, LLGL2, INHBA, EPPK1, ADAMTS9, NEBL, PPARGC1B, HS3ST1, APOL1, GRIN3B, ATAD3C, PRRT2, LRRC4C, ADSS1, ARNT2, DNAH11, SLC7A2, PAK6, PIK3IP1, RETREG1, ADGRG2, TENT5B, ST6GAL1, ADA, ESM1, APOL3, PTP4A3, IL6, TNFSF9, C11orf91, HTR1D, HR, FOS, ARHGAP28, GSDMC, SPHKAP, SERPINE1, ACSM5, IL13RA2, GRPR, ADAMTS7, SLC16A9, ANO2, TMEM38A, PPL, RARB, MT1E, ANKRD37, SPRR2A, SSH3, PLAAT4, MATN2, PPARGC1A, SUSD2, COL3A1, DDX60L, TM4SF18, TRIM29, ZNF425, SLC8A1, PTGES, SSBP2, CEMIP, OLR1, KRT16, ZNF385A, SPRR2E, SEMA4G, KCNMB4, TLCD2, MAP2, VPS37D, HS3ST3A1, COL5A3, TNNC1, PNP, NAMPT, DUSP16, NR2F1, EBF4, TRIM55, TNNT2, MPP4, COL4A4, PLLP, B4GALT6, COL13A1, KREMEN2, POU2F2, TNFAIP3, ATP10D, SAMD11, FSTL3, FST, FADS3, SLC2A3, CYTIP, STAMBPL1, FGD2, CCDC92, CLU, CXCL8, SNAP91, EGF, ZSCAN31, CTSO, DNAJC15, CRYBG2, PDE5A, RNASE4, SPHK1, ADORA1, PRAG1, DNAJC28, PRRT3, DUSP8, LIMS2, PLEK2, AQP5, HHIPL1, TRANK1, CCND1, KIAA1549L, SH2D3A, SPINT1, ARSI, SCIN, ALDH6A1, STEAP1, MN1, LAMA3, MYO15B, GBX2, ETV5, CDH10, ITPRIP, GJB5, SLC40A1, G0S2, NAV3, MSMO1, TCP11L2, GPER1, MUC1, COL17A1, NRP2, SPRR2D, BLACAT1, TRIM58, SEMA6B, EGR2, ERBB3, L1CAM, CAND2, NCOA7, TNS3, GUCY1A2, MYLK3, ANTXR2, PRSS3, KRTAP4-9, GCNT3, ABTB2, WNT5A, RELN, SLCO4C1, CRABP2, DTX4, CA11, FAM43B, UNC5CL, APOBEC3F, OLFML2A, TMT1A, CASTOR2, RGS4, EGLN3, AQP3, ABHD17C, HSD17B2, SPRY4, SNURF, EFNA3, GPR146, VIT, FRMD3, EPHA2, HID1, SH2D2A, ATP6V0A4, TENT5A, ANKRD50, SELENBP1, AGER, F2RL2, NYNRIN, MYADM, OSCAR, ADM5, FCRLB, GABARAPL1, DOK4, EEF1A2, SLC45A3, GDF5, HOXD1, TINAGL1, SRGAP3, PTHLH, EPSTI1, SLC1A3, YPEL1, GPR65, GSTM4, MAGED4, C17orf113, MTARC1, KRT17, KANK3, PDGFRB, ANK1, KLF4, SARDH, ECHDC3, SEMA5A, IMPA2, CREB3L1, ASS1, LUM, TMEM156, LSS, MAML3, ADGRF5, KLRC2, MEIS3, DUSP2, SIGLEC15, TMOD1, CHST2, JUND, MFSD2A, SLIT3, CDC42BPG, ETV1, SCD, TRHDE, DIO2, INSC, KISS1, STC1, NATD1, HMGA2, TNFRSF8, SULT1A4, ST6GALNAC2, JPH2, KCNAB2, PDZD7, WNK4, FZD8, BEAN1, SCN3B, MGARP, GPC1, KRTAP4-7, ARMCX5-GPRASP2, RAP1GAP, GFPT2, PCSK9, PLCD4, TMPRSS3, TRIM47, TM7SF2, ALDH3B1, ETV4, ATF3, MYLK, TMC8, CSF3, INPP5J, TP73, GCNT1, TUBA1A, GLRX, TAS1R3, PTGER4, TPD52L1, MYH15, ALDH1L1, ZNF396, DHRS12, PLAC8, HAPLN1, CYP46A1, ACSS1, SLC16A4, IL1B, UNC13D, C1QTNF5, EPOR, BCL2, ARHGEF25, LPAR5, AADAC, TACSTD2, APOL2, PTX3, SMARCD3, DLL4, GALNT5, DUSP6, CHSY3, PGF, ARHGAP22, ROBO4, TNFSF15, AKR1C1, SLAMF9, COL16A1, MYCT1, XDH, ADAMTSL4, TUFT1, AKR1C2, MTHFR, EGR1, IL12A, MAFF, GRB14, EFNA1, ARHGAP45, LRP2BP, RNF152

Column: 18_2022_4530_MOESM6_ESM.xlsx-CAL62_U0126_DEG-Gene_names
Genes (1001): TMEM178A, RNF122, DTL, NUF2, SACK1D, HEG1, TYRO3, SOX9, DCLK1, PDE4DIP, BUB1B, ARID5B, TRIM34, KIFC1, LIG1, RGPD2, INCENP, GUCY1A2, FIGN, POLA2, PPFIA4, APC2, PCDHGB3, NRP1, EHD2, SCARA3, BTN3A1, DNM3, TLE4, KRT80, SYNPO, GTSE1, DUSP6, CGAS, MCM10, NRARP, CDC6, DOK6, MCM4, IL7R, ZNF519, B3GNT9, LIMS2, DDX60L, CNIH3, ITPKA, CEP128, NHSL3, DDIAS, TEX30, PARM1, RNASE4, PAMR1, TPM1, LYAR, PARD3B, MYBL2, PLXNA2, DSCC1, SDC2, GINS4, NAP1L3, TNFSF9, DAAM1, SIRPG, AURKB, FOS, PCDHB12, PCDHA5, OSR1, MTHFR, IL36R, RAD51, FCGBP, CORO2B, RAD18, ELOVL6, MCTP1, COL8A1, TUFT1, CENPQ, ASAP3, SLCO4A1, MOXD1, WIPI1, UBA7, ATAD5, MTMR11, INAFM2, RGMB, ZSCAN31, SLC35F1, PCDHB5, SPOCK1, CAVIN2, SLC16A4, RUMY2, TRANK1, GBP2, ADGRF1, NEMP1, CDC25A, RFC5, JPH1, DLGAP5, NOS2, SEMA3B, DOCK4, COL1A1, RRM2, SLC16A9, MXRA8, FAT4, RPS6KA2, DSN1, AREG, TGIF2-RAB5IF, CDC42EP3, MCIDAS, RAD51AP1, ZNF713, ARHGEF39, SIGLEC15, ADORA2B, MEI1, C21orf58, ORAI3, F2R, POLD3, KIF22, ATL1, NYAP1, NEIL3, SMC2, MYB, SULF1, TP73, SLC7A2, TSPAN2, REEP4, GALNT14, B3GAT2, ADORA1, RMI2, KCNQ5, APOBEC3F, PCNA, FBXO43, SYNE3, ARHGAP22, LPAR5, ERFE, ANXA8, DKK1, GMNN, SH3RF2, PRLR, GPR3, EMP2, MPZL2, IGF2BP1, ETV1, RAET1E, IFFO1, ESPL1, PDPN, NUDT4B, DBF4, KIAA1549L, GREM1, TRIP13, RACGAP1, LPCAT2, MATN2, PDZD7, HROB, GAL, MMP17, TRIM54, SORCS2, CENPM, NOXA1, TP53INP2, FAM47E, TACC3, COBLL1, CKS2, KIF24, CGNL1, HELLS, CEP85, RECQL4, CCBE1, NCAPH2, PLAAT4, BMF, IL12RB2, RUMY4, CENPF, ALDH3B1, SEMA3A, RBMS3, QPRT, LRRC75B, MYO3A, TMEM201, LUM, ASPM, GRAMD2B, CCDC110, TLCD2, RALGPS2, NEBL, TLR3, MCC, LRGUK, VSIR, SNED1, NRM, EXO1, CPA4, HS3ST3A1, PIPOX, CHRFAM7A, MYO15B, S100A2, RHEBL1, XRCC3, CDKL1, DEPDC1, SSPN, ELL2, THEM6, NT5E, KCTD16, POLR3G, RND3, SYCE2, FAM111B, BIRC5, HJURP, NETO2, L1CAM, STX1B, CCDC85A, KCNK15, CENPN, CCDC150, SMTN, CDCA4, HECW2, NLRC5, POTEE, EXPH5, ARSD, AKAP1, ROBO4, CCDC146, XRCC2, ZFP14, TPX2, NUDT8, PHLDA2, ANKRD2, FAS, OLFML3, GBP1, CIT, MAP3K21, CITED2, MMD, HAS2, PBK, TTK, MTFR2, SEMA4G, ARHGAP42, TEX15, ITPR3, KIF20B, GLYATL1, FGF5, IKZF3, GLB1L2, FZD9, EMP1, VGLL3, ARHGAP24, GPR137C, HTR1D, BRCA2, RBL1, FBXO32, PPP1R3G, RPP25, PTCHD1, RASSF4, KRT17, GLYATL2, VWA7, CDC7, MFSD2B, CRISPLD2, OAS2, TYMS, UBASH3B, ZNF467, ABLIM3, ZWILCH, RNF144B, TMEM158, NIBAN2, CENPU, COL12A1, RHOBTB1, AMOT, GOLGA8N, KIF11, PKMYT1, FIGNL2, AUNIP, LRRC8C, PARPBP, GGH, AFAP1L2, IQGAP3, MAPK10, ARL4C, ST14, KCNK5, USP1, MYLK2, STEAP1, JHY, MASTL, CYP1B1, DACH1, MKI67, HMGA1, KLHDC8B, FRMD3, CENPH, BRICD5, KCNK2, TMDD1, TFR2, THBS2, PCDHB13, KCNQ3, PCSK6, STRIP2, TMC4, SLC39A8, ZNF491, TRHDE, E2F2, CALHM5, RFC3, COL5A1, TCF19, JAG2, TMEM191B, SAC3D1, SMAD6, WDR62, UBE2C, CDT1, RIMBP3B, AURKA, KIF15, PCED1B, E2F8, GSN, RGS4, SPON1, MN1, CXCR4, BRI3BP, PRR16, FOXM1, RNF150, WDHD1, TRIM9, ANLN, CLSPN, CEBPD, LY6K, FOSL1, CEP152, HCAR1, ADRB2, TMEM53, ERCC6L, UNC5C, ADAMTS15, EME1, UBE2S, KCNG3, LRP4, SMC4, MMP2, INHA, AOPEP, ADAMTS13, MCM7, THRB, PPARGC1B, OLFML2A, HDAC5, NDC1, SLC19A1, DAAM2, PSG3, NDST3, COL1A2, CDC45, GFRA1, FANCM, WNT10B, DNAJC22, NPAS3, GFPT2, MMS22L, RAD54L, ZNF471, DERL3, SPATA6, SHCBP1, NLRP3, GABBR2, CBLB, MEIS3, KAZN, PLA2G6, EPHB1, C3orf18, THBS1, ISL2, NCAPG, NES, RIBC2, SPAG4, CCDC86, TNS2, NTN4, TMCC3, HES6, MBOAT1, EGR1, KHDRBS3, DIO2, CACNG6, E2F1, PDGFB, MCM5, KIF14, FEN1, NDST1, PDXP, OLFML2B, NEXN, MARCHF1, FANCA, RRM1, UCP2, ATOH8, MYOF, CKAP2L, GOLGA6L4, CHAF1A, CDH6, CPAP, MCM6, GINS3, WDR76, PCDHB10, FSTL5, CCDC15, RAP1GAP, ATP2B4, ANKH, MYL9, KIAA1614, CNTNAP3B, IL18R1, TNS3, NUSAP1, SSC5D, TMEM97, SKA3, CHRNA5, EDIL3, ORC6, IGFBP5, CATSPERZ, ZNF367, CLN6, CIP2A, PLEKHA6, ABI3BP, ACP7, PRC1, SLC29A1, ADAMTS5, TOR3A, MMP1, ACTC1, GPC1, PRIM1, MGME1, ETV5, MKX, MCM8, ISL1, COL4A6, BTBD19, SPC24, TAP2, RGCC, CSRNP3, SHANK1, ADAMTSL3, H1-2, C1QTNF5, XK, SPEF2, TNC, RPIA, FIRRM, CYP4V2, THBD, EPPK1, FRY, CENPA, STX1A, NAV3, CIBAR1, BRCA1, PLK1, SAPCD2, HTR7, ABHD4, PCDHGA10, CENPP, CLDN9, CKS1B, PAPLN, LRRN4CL, BTBD8, NPTX2, CENPO, ASS1, GOLGA8K, C3orf80, CD247, PRKN, KNL1, SPARC, VRK1, PLAUR, MATCAP1, KIAA1217, CNTNAP3, PRKG2, C1RL, CDCA5, HMMR, CXCL2, TGM2, NDC80, SGO2, PCDHB7, MNX1, MAP1A, MARCKS, TP53INP1, TCOF1, RELT, RAD51C, MRAS, SGK2, ITGA6, LMOD1, EGR2, NCR3LG1, EPOR, LMNTD2, NCAPG2, STARD8, POLE2, POLD1, PCDHGA4, SHISA4, ALG10, MCM3, C1QL4, FILIP1L, C17orf113, CCNE2, STMN3, TAF5, CHAF1B, KDR, SLC25A19, SERPINB7, PRRT3, RFC4, PPP2R3A, PIF1, OPRL1, TRABD2A, FBXL13, PASK, AEN, NUP62CL, CCDC149, CFAP70, ABCG2, KLF2, SHFL, TERT, IGFBP3, SMAGP, FANCD2, MVP, CDC25C, CDCA2, LOXL4, DEPDC1B, HOGA1, ADAMTS1, POLR3K, ZGRF1, NDRG4, ATF3, PSMC3IP, LRR1, SPAG5, COL17A1, STX11, FANCB, LPAR6, FZD8, DNAJB2, SNAP91, GUCY1B1, MAFF, PDE4C, KRTAP2-3, ZWINT, FAXDC2, TEDC2, PLAU, CLMN, FN1, TRPC4, TROAP, HASPIN, BATF3, DCT, NMU, DUSP5, RAB39A, WNT2B, ABCA1, BICC1, ZNF843, EIF4EBP1, PTPRZ1, TREX2, APLN, ADHFE1, HAUS7, UHRF1, MME, NUP210, TMSB4X, IRF9, CATSPERQ, DTX4, PRSS23, CBLN3, APOBEC3G, PLK2, STAG3, LAMB3, TOP2A, MFAP2, RUMY3, SUV39H1, PCDHB9, INSC, FANCG, LZTS3, GDNF, NREP, CORO6, ALDOC, IRX4, ESCO2, MSLN, SLC27A2, ARHGAP11A, DMRTA1, TMEM125, C5orf34, NCAPH, TNFRSF10A, POLE, HIC1, ANGPTL4, DENND6B, DYRK1B, PRICKLE1, H3C6, BRIP1, SDC1, POLQ, TMEM45A, CCN5, PLD1, MAMDC2, ABAT, HAUS8, MCM2, PCDHB3, KLHDC1, GNG7, GRM5, CLSTN3, CXXC5, C13orf46, CCNF, CLIP3, NR2C2AP, MATN3, CA12, PCSK4, CACFD1, PHLDB1, SOX4, CDCA8, PTCHD4, COLQ, ALDH6A1, TOX2, LHX6, MYO19, ELAVL2, AK5, FBXO5, EFR3B, SLC5A6, PRKG1, CD177, LCA5, CHRNE, CACNA1H, PSORS1C1, LRP8, KLHL24, P2RY1, KHK, PLK4, LIFR, MYLK, MLKL, TAF4B, EN2, NAV1, GLP2R, MAP3K7CL, PLCB4, METRNL, PSG4, PVRIG, SHROOM3, ZFHX4, PAQR4, BUB1, SEMA3E, CDK18, CD44, S1PR1, P2RX5, CEP55, KCND1, DNA2, DPF1, LMTK3, SFRP1, GLS2, OIP5, SLC8A2, BEND7, CREB3L1, POU3F2, RGL3, SPRY1, LAMA1, PCDHB11, ATAD2, CALML4, CDCP1, LMNB1, POLR1G, PIK3IP1, E2F7, C1QTNF2, CD72, CHTF18, CSF3, TTLL3, C18orf54, CDCA7L, GINS2, TNFRSF8, TMEM200B, SIRPB1, MAD2L1, FOXC2, CAPS, PYROXD2, P3H2, PTK2B, C11orf71, PSRC1, ESM1, MYEOV, NYNRIN, COL9A2, NFE2, COL4A4, C6orf141, NXPH2, GOLGA8O, KIAA0825, CASP1, BCAM, G0S2, ZCWPW2, MELK, TICRR, CENPK, STON1, RFC2, PCDHGB7, STAT2, PRSS36, SYTL2, MLPH, CIMAP1B, FAM81A, TSPAN33, TRAIP, NOTCH2NLB, MAP2, CALCOCO1, CDK1, NRCAM, TCP11L2, SLC29A4, CAMKK1, C9orf40, GINS1, LRRC8B, KIF23, B3GALT4, SHANK2, CDC20, SMAD9, PLA2R1, PPL, KALRN, MTFP1, NOG, TAGLN, TGFB2, DDN, PODXL, SLFN13, THBS3, ARSI, PCDHB14, TMEM139, C11orf52, SLC12A5, CDCA7, SGO1, PPME1, NCAPD3, UNC13D, CCNA2, C16orf96, CCDC191, MMP19, ANKLE1, KNTC1, TGFB3, SKA1, FGD4, BRME1, AJUBA, TMEM109, APOBEC3B, GAS2L3, ATG9B, BLM, ALPK1, TUBA1B, COL13A1, SLC2A12, TTC13, LRP1, CCNB1, LMCD1, ETV4, NTSR1, NTM, DTYMK, CENPI, SHH, GLIS3, SRGAP3, CDCA3, ZNF396, NRROS, GXYLT2, ANO2, CRYAB, PRR11, UBE2T, ADGRB1, TTLL1, KIF4A, TRIM22, TTF2, ZMIZ1, SEMA7A, PCDHA4, GALNT18, ASF1B, PCLAF, RMI1, HPDL, RTN2, ADAMTS7, SLC1A5, PHF19, TM7SF2, SPC25, SLC44A2, SECTM1, CENPE, FANCI, PNMA2, NPAS2, DDX11, SH2B3, BCL6, EPHA5, IL17RB, PCDHGA7, LIN9, SIRPD, TUBA1A, CFB, CHSY3, PDSS1, ANO1, SMARCD3, CR2, MND1, KIF2C, SAMD9L, NID1, OTULINL, TFRC, MFSD2A, H2AZ1, BCL3, NGF, SPRY4, LPL, PHLDB2, GIPR, C4orf46, EVA1C, EPS8L2, SOX7, TRIM6, ORC1, KIF18B, RUNX2, ACCS, ANK3, DDO, TONSL, B4GALT6, MR1, ITGB3BP
